Paper: PMC8868482
Gene lists read by software from the paper's tables and supplementary files (Rummagene). Names were converted to human gene symbols, whatever the organism studied; row order is not kept.

Column: antioxidants-11-00246.nxml--Inflammasome_Component
Caption: melanoma 2–like receptors (ALRs), and the newly discovered pyrin, based on structural criteria [12] (**Table 1**)  Proposed inflammasome components and molecular mechanisms related to their function and activation. The table gives the components most consistently reported in kidney disease to dateNLRP3NLRP6NLRC4NLRC5AIM2PyrinASCCaspase-1
Genes (5): NLRP6, AIM2, NLRC4, NLRC5, NLRP3
